Source: Rummagene, which extracts columns of genes from supplementary tables. Genes are given as human symbols even where the study used another organism, and not in the table's order.

Genes (10): ATP5PF F10 F11 F12 F2 F3 F5 F7 F8 F9
Column: ijn-14-2515.nxml--Formula
Caption: formulae, including five center points, was prepared and evaluated for the observed response values (**Table 2**)  Box–Behnken experimental design and their observed responsesF1F2F3F4F5F6F7F8F9F10F11F12F13F14F15F16F17

Paper: PMC6459158
